Paper: PMC4159681
Source: Rummagene, which extracts columns of genes from supplementary tables. Genes are given as human symbols even where the study used another organism, and not in the table's order.

Column: ncomms5802-s4.xlsx-Sheet1-Unnamed_2
Caption: Supplementary Data 3Single nucleotide variants (SNVs) and insertions/deletions (indels) in ARID1A, CTNNB1, DICER1, DROSHA, MYCN, NOTCH1, NOTCH2, SMARCA4, TP53, WT1
Genes (10): ARID1A, CTNNB1, DICER1, DROSHA, MYCN, NOTCH1, NOTCH2, SMARCA4, TP53, WT1

Column: ncomms5802-s3.xlsx-Sheet1-Unnamed_1
Caption: Supplementary Data 2Somatic mutations in the discovery set
Genes (112): ACAD9, ACAN, ADAMTS13, ALB, ALMS1, AP3S1, AQP7, ARID1A, ASXL1, ATF7IP, ATG2A, ATXN3L, BCL3, CALHM3, CARNS1, CGAS, CLRN3, CNOT1, CNTNAP4, CTNNB1, CXXC4, DICER1, DNAH1, DNAH11, DROSHA, EIF2AK4, EML2, EPHA5, FAM43B, FAT1, FMN2, FOXD4L5, FOXE1, FRMD3, FSD2, GJD3, GLYR1, GPR179, HIVEP2, HNRNPF, HSP90AA1, IDH2, ING3, JCAD, JMY, KCNH8, KCNJ1, KDM4B, KLF14, KRT2, KRTAP5-5, LGALS9B, LGI4, LHPP, LIMK2, LRRC4C, MTMR2, MUC20, MYCN, MYO16, NOTCH1, NOTCH2, NR0B1, NSD2, OR5M3, PAF1, PAK2, PAQR4, PCDH17, PGK2, PHRF1, PITPNM3, PKHD1, PLCH1, PODXL, POLR2A, PPM1J, PRDM10, PRG4, PRKAR1A, PRR21, PRTN3, PTGER4, PUSL1, RABEP1, RAI1, RASGRF2, RERE, RND1, RNF103, ROCK1, SCARF2, SCLT1, SEMA3F, SI, SLC12A7, SLC25A5, SLC4A2, SMARCA4, SNAPC4, SP8, STPG3, TAS2R43, TEPSIN, TGM1, TMEM18, TMPRSS5, TMTC4, TNFAIP6, TP53, ZNF717, ZSCAN5B
